Source: Rummagene, which extracts columns of genes from supplementary tables. Genes are given as human symbols even where the study used another organism, and not in the table's order.

Genes (1063): AAMDC, ABCA1, ABCA7, ABCA8, ABHD2, ABI3BP, ABLIM1, ABTB1, ACAA1, ACAA2, ACKR4, ACOT9, ACSF2, ACTB, ACTG1, ACTN1, ACTN4, ACTR10, ACTR1A, ADAM10, ADD1, ADGRF5, ADIRF, ADPRS, ADRB1, ADRB2, AFDN, AGER, AGRN, AGTPBP1, AHNAK, AHR, AKAP11, AKAP9, ALCAM, ALDH3A2, ALDH3B1, ALS2CL, AMOTL1, ANG, ANGPTL2, ANGPTL4, ANKLE2, ANKRD1, ANKRD12, ANKRD29, ANKRD37, ANKRD9, ANKS1A, ANO6, ANOS1, ANXA11, ANXA2, ANXA3, ANXA4, ANXA5, AOPEP, AP1S3, APBB1, APBB2, APC, APLP2, APOL1, APOL6, AQP1, AQP4, ARAP2, ARHGAP24, ARHGAP29, ARHGAP45, ARHGAP5, ARHGDIA, ARHGEF2, ARHGEF26, ARID4A, ARL13B, ARL2BP, ARL4C, ARL5A, ARL6IP5, ARL8A, ARPC1B, ARPC5, ARRB1, ASAH1, ATF3, ATF4, ATG101, ATOH8, ATP10A, ATP11A, ATP13A4, ATP1A1, ATP1B3, ATP2B4, ATP6AP2, ATP6V0C, ATP6V1E1, ATP6V1H, ATXN1, ATXN2, AUP1, AVPI1, B2M, B3GNT2, B3GNT7, B3GNT8, B4GALT1, B4GAT1, BAIAP2, BCAM, BCAP31, BCL2L1, BDNF, BEX3, BIN1, BIRC3, BLVRA, BLVRB, BMPR2, BNIP3, BRI3, BSDC1, BSG, BST2, BTG2, BTG3, C10orf67, C14orf132, C19orf33, C1D, C1orf116, C1orf167, C1orf198, C4BPA, C5orf15, C5orf24, CADM1, CALCOCO1, CALM2, CAP1, CAPG, CAPN2, CAPZA2, CAPZB, CARD16, CARMIL1, CAT, CAV1, CAV2, CAVIN1, CAVIN2, CAVIN3, CBR1, CCBE1, CCDC107, CCDC12, CCDC6, CCDC9B, CCL2, CCN1, CCN2, CCND1, CCND3, CD151, CD40, CD47, CD55, CD63, CD81, CD9, CD99, CDC42, CDC50A, CDH1, CDKN1A, CDKN2B, CDS2, CDV3, CEACAM6, CELF2, CEMIP2, CERS2, CERS4, CFL1, CFL2, CFLAR, CGN, CHCHD6, CHD9, CHMP1B, CHMP5, CHPT1, CITED2, CKB, CLDN18, CLDN4, CLDN7, CLIC2, CLIC3, CLIC5, CLIP4, CLN5, CLN8, CLTB, CNIH4, CNN2, CNN3, CNOT12, CNPPD1, CNTN6, COBL, COL12A1, COL4A1, COL4A2, COL4A3, COL4A4, COL8A1, COMMD2, COMT, CORO1C, CPEB4, CPM, CPNE3, CRB3, CRBN, CRIP1, CRIP2, CRY2, CRYAB, CSRNP1, CSRP1, CST6, CTDSP2, CTNNA1, CTNNBIP1, CTSA, CTSE, CTSL, CTSZ, CUX1, CXADR, CXCL16, CYB5R3, CYBRD1, CYP2B6, CYP4B1, CYSTM1, DAB2IP, DAD1, DAG1, DAPK1, DAPK2, DAPK3, DCTN2, DDA1, DDAH2, DDIT3, DDRGK1, DDX5, DEGS1, DENND3, DERA, DGCR2, DGKD, DHCR24, DIPK2A, DLC1, DNAJA1, DNAJB1, DNAJB4, DNASE2, DOCK11, DOCK4, DOT1L, DPYSL2, DST, DSTN, DUSP1, DUSP3, DUSP7, DUSP8, DYNC1H1, DYNC1I2, DYNLRB1, EBPL, ECHDC1, EDEM1, EDN1, EEA1, EFEMP1, EFNA1, EFR3B, EHD1, EHD2, EIF1B, ELOVL1, ELOVL5, EMC7, EMP1, EMP2, ENTREP1, EPB41L3, EPB41L5, EPCAM, EPS8L2, ERBB2, ERBB3, ERGIC1, ERP44, ERRFI1, ETF1, EVA1A, EVPL, EXPH5, EYA4, EZR, F11R, FADS3, FAM107B, FAM167A, FAM174B, FAM177A1, FARP1, FAS, FBLN5, FBXO7, FERMT2, FGD4, FHL1, FILIP1, FKBP1A, FKBP1B, FKBP9, FLNA, FLNB, FLOT1, FMO2, FN1, FNTA, FOLR1, FOS, FOSB, FOXA2, FOXO3, FSTL1, FSTL3, FXYD3, FZD5, FZD6, GAB1, GABARAPL1, GADD45B, GALK1, GALNT18, GAS6, GBP1, GGT1, GGTLC1, GIPC1, GJA1, GKN2, GLCCI1, GLIS2, GLS, GNAQ, GNB1, GOLGA8A, GOLGB1, GPM6A, GPRC5A, GPRIN2, GRAMD1A, GRAMD2A, GRB7, GRK5, GRN, GSE1, GSTM3, H3-3B, HACD1, HBEGF, HCFC1R1, HDAC7, HEBP1, HEG1, HERPUD1, HEXA, HIP1, HIRIP3, HLA-A, HLA-B, HLA-C, HLA-E, HLA-G, HNRNPA0, HNRNPDL, HOPX, HPCAL1, HSD17B11, HSD17B6, HSP90AB1, HSPA1A, HSPA1B, HSPB1, HSPB8, HSPG2, HTATIP2, HYAL1, HYAL2, ICAM1, ICAM4, ID1, ID2, ID3, ID4, IDS, IFI27, IFI27L1, IFI35, IFI6, IFIT1, IFIT3, IFNAR2, IFNGR1, IFNGR2, IFRD1, IFT57, IGFBP7, IGSF3, IGSF8, IL10RB, IL17RE, IL18, IL32, IL6R, ILK, INF2, INPP5K, INSIG2, IRF1, IRF9, IRS2, IRX2, ISG15, ISG20, ITFG1, ITGA2, ITGA3, ITGB1, ITGB6, ITLN2, ITM2B, ITPKC, ITPR3, ITPRID2, ITPRIP, ITSN2, JADE1, JAGN1, JOSD1, JUN, JUND, JUP, KCNN3, KCTD9, KDM6B, KDSR, KHDRBS2, KIF5B, KIFC3, KLC1, KLF10, KLF13, KLF2, KLF6, KLF7, KLK10, KLK11, KLK7, KMT2E, KPNA3, KRT18, KRT19, KRT7, KRT8, LAMA3, LAMA5, LAMB2, LAMB3, LAMC1, LAMC2, LAMP1, LAMP2, LAPTM4A, LAPTM4B, LARP4B, LATS2, LBH, LDLR, LEPROT, LGALS3, LGALS3BP, LIMCH1, LIMD1, LIMS1, LIMS2, LLGL2, LMBRD1, LMNA, LMO7, LMTK1, LMTK2, LNX2, LPCAT3, LPIN2, LRP5, LRRC1, LRRFIP1, LRRN4, LSR, LTBP4, LTBR, LURAP1L, LY6E, MAB21L4, MAGI3, MAL2, MAP1LC3A, MAP2, MAP2K3, MAP7D1, MAPK1IP1L, MAPK3, MARCHF7, MATN3, MBIP, MCL1, MEAF6, MED10, MEGF9, METRNL, MGAT3, MGLL, MGST3, MICA, MICAL2, MID1, MIGA1, MINDY2, MISP, MKNK2, MMP14, MMP28, MPC1, MPPE1, MPRIP, MRPL14, MRPS23, MS4A15, MSLN, MSN, MT1E, MT1F, MT1G, MT1M, MT1X, MT2A, MTCH1, MVB12B, MYADM, MYH14, MYH9, MYL12A, MYL12B, MYL6, MYL9, MYO1B, MYO1C, MYO5B, MYO6, MYO9A, MYRF, N4BP1, N4BP2L2, NAV2, NBEAL2, NBN, NCKAP5, NCOA7, NCOR2, NDFIP1, NDN, NDNF, NDRG1, NDST1, NEBL, NECTIN2, NEDD4L, NEDD9, NEXN, NFATC3, NFE2L2, NFKBIA, NGF, NHSL1, NIBAN2, NINJ2, NIPSNAP3A, NKX2-1, NME3, NPNT, NR4A1, NRBP2, NT5DC1, NTM, NUDT9, NUMB, NUPR1, NXN, OCLN, OFD1, OPN3, ORMDL1, ORMDL2, OSBPL9, OSGIN1, OSGIN2, OTUD1, OTULINL, P3H2, P4HA2, PAFAH1B1, PALM3, PALS1, PAM, PAPSS1, PAPSS2, PARD6B, PARP12, PARP14, PARVA, PATJ, PCBP1, PCMT1, PCYOX1, PDCD6IP, PDGFA, PDLIM2, PDLIM3, PDPN, PDXK, PDZD2, PDZK1IP1, PEAK1, PEBP4, PEDS1, PEF1, PEG10, PER1, PEX2, PFDN1, PFKFB3, PGAP4, PGGHG, PGM1, PGRMC2, PHACTR2, PHETA1, PHLDB2, PIEZO1, PIK3IP1, PIM1, PIM3, PKDCC, PLAAT3, PLAAT4, PLAC8, PLAUR, PLCE1, PLEKHA1, PLEKHB2, PLEKHJ1, PLEKHO1, PLLP, PLP2, PLS3, PLXNA1, PMEPA1, PMP22, PMVK, PNPLA2, PNRC1, PNRC2, POLR2L, PON2, POR, PPA1, PPFIBP1, PPL, PPP1R15A, PPP3CA, PPP4R1, PRAG1, PRDX1, PRDX6, PRKCZ, PROS1, PRR5L, PRSS8, PSMB2, PSMB9, PSME1, PTGS2, PTPN1, PTPN14, PTPN21, PTPRE, PTPRF, PTTG1IP, PXDC1, QKI, RAB11FIP1, RAB14, RAB17, RAB18, RAB24, RAB25, RAB2A, RAB31, RAB32, RAB5B, RAB6A, RAB9A, RABAC1, RAD21, RALA, RANBP17, RAP1A, RAPGEF2, RARRES2, RASAL2, RASSF1, RASSF7, RASSF8, RB1CC1, RBCK1, RBMS1, RBMS2, RBMS3, RBP1, RBX1, RCAN1, RCOR1, RDX, REEP5, REPS2, RETREG1, RETSAT, REXO2, RGCC, RGS16, RHBDD2, RHOA, RHOBTB2, RHOBTB3, RHOF, RHOG, RICTOR, RILP, RIMKLA, RIN2, RIPK2, RNASE1, RNASE4, RNF128, RNF13, RNF213, RNH1, ROR1, RORA, RRAS, RSBN1L, RSRP1, RTKN2, RTL8A, RTL8C, RTN3, RTN4, S100A10, S100A4, S100A6, SAMD4A, SAP30BP, SAR1A, SARNP, SBDS, SBSPON, SCAI, SCAMP2, SCAPER, SCARB2, SCD5, SCEL, SCNN1A, SCNN1B, SCNN1G, SCOC, SDC1, SDC2, SDC4, SDCBP, SELENBP1, SELENOP, SELENOS, SELENOT, SEMA3B, SEMA3E, SEMA5A, SEMA6D, SEPTIN10, SERINC1, SERINC5, SERPING1, SERPINH1, SERTAD1, SERTAD3, SESN1, SESTD1, SFN, SFT2D1, SFTA2, SGCE, SGMS2, SH2D4A, SH3RF1, SHROOM3, SHTN1, SIK1, SKIL, SLC15A2, SLC16A4, SLC16A5, SLC1A1, SLC25A37, SLC25A4, SLC2A3, SLC35A1, SLC39A1, SLC39A13, SLC39A8, SLC3A2, SLC40A1, SLC44A2, SLC44A3, SLC49A4, SLC6A4, SLC7A6, SLC7A7, SLCO3A1, SMAD7, SMAD9, SMAP1, SMPD1, SMURF1, SNAP23, SNX14, SNX18, SNX21, SNX22, SON, SP100, SPAG9, SPARC, SPINT1, SPINT2, SPOCK2, SPRED1, SPRING1, SPRYD7, SPSB3, SPTAN1, SPTBN1, SPTSSA, SQSTM1, SREK1IP1, SRGAP2B, SRSF2, SRSF3, SRSF7, SSR2, ST3GAL4, ST6GALNAC2, ST6GALNAC5, STARD7, STAT3, STK17A, STK17B, STOM, STX11, STX12, STX3, STX7, STXBP6, SULT1A1, SULT1A2, SULT2B1, SUSD2, SUSD6, SWAP70, SYNGR2, SYNPO, TACC1, TACC2, TACSTD2, TAGLN, TAGLN2, TANC1, TAP1, TAPBP, TBC1D2, TBCB, TCEA3, TCEAL9, TEAD1, TENT5B, TES, TGFBR2, TGIF1, TIMP2, TIMP3, TINF2, TJP1, TJP2, TKT, TLN1, TM4SF1, TMBIM1, TMBIM6, TMCC1, TMED4, TMEM109, TMEM11, TMEM115, TMEM125, TMEM139, TMEM14C, TMEM160, TMEM179B, TMEM245, TMEM259, TMEM265, TMEM35B, TMEM41B, TMEM43, TMEM47, TMEM50A, TMEM59, TMEM63B, TMEM9, TMEM98, TMEM9B, TMOD3, TMPRSS2, TMSB4X, TNFAIP1, TNFRSF12A, TNFRSF1A, TNNC1, TNS1, TNS3, TOM1L2, TOP1, TOR1AIP2, TP53BP2, TP53I3, TPM3, TPM4, TPPP, TPRA1, TRA2A, TRAM1, TRAPPC1, TRIB1, TRIM13, TRIM16, TRIM47, TRIP10, TSC22D2, TSC22D3, TSPAN12, TSPAN13, TSPAN15, TSPAN4, TSPAN7, TTC7A, TTLL7, TUBA1B, TUBA1C, TUBA4A, TUBB, TUBB6, TXNDC11, UBAP1, UBC, UBE2A, UBE2B, UBL3, UBTD1, UNC13B, UNC13D, UNC50, UPK3B, UPP1, USP54, UTRN, UXS1, VAMP2, VAMP8, VCL, VEGFA, VEPH1, VEZT, VKORC1, VKORC1L1, VPS28, VPS29, VSIG2, VSIR, WASF3, WBP2, WBP4, WDR83OS, WFS1, WNK1, WNT3A, WNT7A, WSB1, WWC2, XPO4, YIPF3, YPEL3, YPEL5, YWHAG, YWHAH, ZBED2, ZBTB20, ZBTB4, ZC2HC1A, ZC3H14, ZC3H7A, ZC3HAV1, ZDHHC12, ZDHHC20, ZDHHC9, ZFAND2A, ZFP36, ZFP36L1, ZFYVE21, ZFYVE9, ZNF431, ZNF704, ZNF706
Column: NIHMS1624031-supplement-1624031_Supp_Tab4.xlsx-Cluster_13-Alveolar_Epithelial_Type_1
Caption: SCN7A and glutamate receptor GRIA1 suggest alveolar fibroblasts are excitable cells with glutamatergic input (**Supplementary Table 4**)

Genes (196): ABCA3, ACADL, ACSL4, ADI1, AGPAT2, AK1, AKAP13, ALOX15B, ALPL, AQP1, AREG, ASAH1, ASRGL1, ATP6V0E1, AZGP1, B3GNT8, BLVRB, BMP2, BRI3, BTG1, C11orf96, C16orf89, C1orf21, C2, C3, C4BPA, CA2, CACNA2D2, CAT, CD36, CD44, CD74, CD83, CDC42EP1, CDK2AP2, CEBPD, CHCHD7, CHI3L1, CHI3L2, CHP1, CISH, CITED2, CKS2, CPB2, CREB3L1, CRTAC1, CSF3, CSF3R, CTSH, CXCL17, CXCL2, CXCL3, CYP51A1, DBI, DCXR, DMBT1, DRAM1, DUSP6, EDNRB, ELAPOR2, ENO1, EPHX1, ERG28, ESAM, ETV1, ETV5, FABP5, FASN, FBP1, FDPS, FGG, FGGY, FLRT3, FMO5, FTL, GADD45B, GADD45G, GEM, GKN2, GSPT1, GSTA4, HHIP, HLA-DMA, HLA-DMB, HLA-DPA1, HLA-DPB1, HLA-DQB1, HLA-DRA, HLA-DRB1, HLA-DRB5, HMGCS1, HMOX1, HOPX, HP, HSD17B4, IDI1, IFITM2, KCNJ15, KCNJ8, LAMP3, LDHA, LGALSL, LGMN, LPCAT1, LPL, LRRC36, LRRK2, LTA4H, MALL, MBIP, MED24, MFSD2A, MID1IP1, MLPH, MRPL14, MSMO1, MSN, MTRR, MUC1, NAPSA, NECAB1, NFKBIA, NFKBIZ, NNMT, NPC2, NRGN, NTN4, ODC1, ORM1, P3H2, PARM1, PEBP1, PEBP4, PGC, PID1, PLA2G1B, PLD3, PLIN2, PMM1, PNRC1, POLR2C, PPP1R1B, PTP4A3, QDPR, RAB27A, RASGRF1, RGS16, RND1, S100A14, SAT2, SCD, SCP2, SDR16C5, SEC61G, SECISBP2L, SELENBP1, SELENOP, SERPINA1, SERPINB1, SFTA2, SFTPA1, SFTPA2, SFTPB, SFTPC, SFTPD, SLC22A31, SLC25A5, SLC34A2, SLC46A2, SLC6A14, SMAGP, SNX25, SNX30, SOCS2, SOCS3, SOD2, SPRY4, SPTSSA, STC1, STEAP4, TCIM, TFPI, TIFA, TMEM163, TMEM243, TMEM41A, TMSB4X, TPD52L1, TSC22D1, TTN, TXNIP, WIF1, XBP1, ZDHHC3, ZFP36, ZNF385B
Column: NIHMS1624031-supplement-1624031_Supp_Tab4.xlsx-Cluster_14-Alveolar_Epithelial_Type_2
Caption: SCN7A and glutamate receptor GRIA1 suggest alveolar fibroblasts are excitable cells with glutamatergic input (**Supplementary Table 4**)

Genes (584): AADAC, ABCA3, ABCC9, ABHD17B, ABHD5, ABLIM3, ACAA2, ACACA, ACADL, ACAT1, ACAT2, ACOT1, ACOT2, ACOXL, ACP3, ACSL1, ACSL4, ACSL5, ACTR3C, ACVR1B, ADAMTS1, ADAMTS9, ADCY8, ADGRD1, ADGRE5, AFF3, AGBL1, AGPAT2, AHCYL2, AHDC1, AK1, AKAP13, ALDOC, ALKAL2, ALOX15B, ALPL, ANKDD1A, ANKRD28, ANP32E, APOC1, APOH, AQP1, AREG, ARHGEF38, ARMC6, ARMC9, ARSL, ASL, ASRGL1, ATAD3B, ATP2C2, AZGP1, B3GNT8, BCAT1, BDKRB2, BLVRB, BMP1, BMP2, BNIP1, BPGM, BTBD2, BTG3, C11orf96, C16orf89, C17orf100, C1QTNF1, C1R, C1RL, C1S, C1orf21, C3, C3orf62, C4BPA, C5, CA12, CA2, CACNA2D2, CANT1, CAPN15, CAPN8, CASK, CASP4, CAT, CCDC141, CCDC71L, CCL2, CCL20, CCNJL, CCRL2, CD276, CD36, CD44, CD74, CD83, CDC25B, CDC42EP1, CDK16, CDKL2, CEBPZ, CEMIP2, CEP70, CFTR, CHAC2, CHCHD7, CHI3L1, CHI3L2, CHP1, CISH, CITED2, CKS2, CLCN5, CLIC2, CLIC4, CLMP, CNKSR3, CNR1, COLEC12, CPB2, CREBZF, CRKL, CRTAC1, CSF1, CSF3, CSF3R, CTPS1, CTSH, CTXND1, CWF19L1, CXCL2, CXCL3, CYP1B1, CYP3A5, CYRIA, DAB2, DBI, DCAF13, DCBLD1, DCBLD2, DCC, DCUN1D3, DCXR, DDX21, DDX23, DENND2D, DESI1, DGAT2, DHCR24, DHCR7, DHRS7, DLC1, DLL4, DMBT1, DNAJB9, DOCK8, DOCK9, DOK4, DPH2, DPH7, DPM2, DRAM1, DUOXA1, DUSP6, DYRK3, DYRK4, EBP, ECHDC2, EDIL3, EDNRB, EEF1AKMT4, EGFL7, ELAPOR2, ELOVL6, EML4, EMP3, ENO1, EPS8, ERBB4, ERG28, ERICH2, ERN1, ESAM, ESYT3, ETV1, ETV5, F11, F2RL1, FABP5, FADS1, FADS2, FAH, FAM20C, FAM219B, FAM241A, FASN, FBLN5, FBP1, FCHO2, FDPS, FEM1C, FGF7, FGFR1, FGG, FHDC1, FILIP1, FKBP5, FMO5, FMOD, FREM2, FTL, G0S2, GAB2, GALE, GALNT10, GALNT3, GCA, GCH1, GEM, GFPT2, GK, GKN2, GOLT1A, GPR68, GSTA4, GTF3C3, GUCY1A1, H4C9, HACD1, HAPLN3, HAS3, HDDC2, HHIP, HIF1A, HK2, HKDC1, HLA-DRA, HLA-DRB1, HLA-DRB5, HLF, HMOX1, HOXD1, HP, HPN, HPR, HSD17B14, HSD17B4, HSD17B7, HSPB8, HUNK, ICAM1, ICAM5, IER5, IFRD2, IL27RA, IL7, INSIG1, INTS12, IRAK2, IRAK3, IRX6, ITPKC, ITPR1, ITPR3, JDP2, KANK1, KCNJ15, KCNJ2, KCNJ5, KCNJ8, KCNQ3, KCTD14, KDM4C, KDM6B, KIAA1586, KIDINS220, KLHL2, LAD1, LAMP3, LGALSL, LGI3, LGMN, LHFPL3, LNX2, LONRF3, LPCAT1, LPL, LRATD2, LRG1, LRMDA, LRP2, LRRC36, LRRC59, LRRK2, LSS, LTA4H, LYAR, MAK16, MALL, MAP3K20, MAPK13, MARCHF3, MED24, MEGF6, MERTK, METTL1, MFSD2A, MICAL2, MID1IP1, MLPH, MOB1B, MON1B, MRC2, MROH1, MSMO1, MSN, MTARC1, MTHFD2, MTHFD2L, MTHFS, MTRR, MTSS1, MUC1, MVD, MXD1, MYC, MYLK, NAMPT, NAPSA, NBPF19, NCMAP, NECAB1, NEK8, NFATC1, NFIL3, NFIX, NFKB1, NFKBIA, NFKBIZ, NFXL1, NIM1K, NKX3-1, NNMT, NOP58, NPC1, NPC2, NPL, NPR1, NR3C2, NRGN, NUDT16, ODAM, ODC1, OGFRL1, OLFM1, ORM1, ORM2, P3H2, PACSIN2, PAK1IP1, PAQR5, PARD6A, PARM1, PCSK9, PDE9A, PDGFRL, PDIA5, PDLIM3, PEA15, PEBP4, PECAM1, PEX5, PGC, PGCKA1, PGM3, PI4KA, PID1, PIGA, PIM2, PINK1, PLA2G1B, PLA2G4F, PLAUR, PLD3, PLEKHM2, PLIN2, PLIN5, PLPP3, PLXND1, PMM1, PNP, POLR2C, POU2F3, PPA1, PPP1R1B, PRDM5, PRICKLE1, PRKCQ, PRKD1, PRTG, PTPN1, PTPN2, PTPRG, PTTG1, PUS1, QDPR, RAB27A, RAP1GAP, RAPGEF5, RASGRF1, RASGRP1, RCAN1, RCHY1, RCL1, RDH10, RFTN1, RGS16, RGS2, RIDA, RIMKLB, RND1, RNLS, ROS1, RPL7A, RPS6KA2, RPS9, RRAD, RRP9, RUSF1, S100A14, S100A9, SALL2, SAMD5, SAT1, SAT2, SCD, SCN1A, SCTR, SDC4, SDR16C5, SDSL, SEC23B, SEH1L, SELENBP1, SERPINA1, SERPINB1, SERPINB8, SEZ6L2, SFTPA1, SFTPA2, SFTPB, SFTPC, SFTPD, SGCB, SGK1, SGMS2, SGPP2, SH3KBP1, SHE, SHH, SHISA2, SHMT1, SHROOM1, SIRAL1, SLAIN1, SLC19A3, SLC22A31, SLC25A5, SLC25A51, SLC26A9, SLC29A2, SLC2A13, SLC34A2, SLC39A14, SLC46A2, SLC68A1, SLC6A14, SLC6A20, SLC7A2, SLC9A1, SMAD6, SMAGP, SMC4, SMPDL3A, SMPDL3B, SNTB1, SNX25, SNX30, SNX8, SOCS1, SOCS2, SOD2, SPRY4, SPTSSA, SQOR, SSH2, ST3GAL1, ST3GAL6, ST6GALNAC4, STARD3NL, STARD4, STAT4, STC1, STEAP4, STXBP1, SYNDIG1L, SYNE1, SYT15, TANC2, TAOK3, TBC1D15, TBC1D22B, TBC1D24, TBC1D30, TBC1D4, TCF7L1, TCIM, TENT4B, TFPI, TGFBI, THAP2, THOC5, TIFA, TIMM10B, TLR2, TMED6, TMEM106B, TMEM116, TMEM125, TMEM163, TMEM164, TMEM186, TMEM191B, TMEM243, TMEM37, TMEM39A, TMEM41A, TMEM63B, TMEM92, TMEM97, TNC, TNFAIP3, TNFAIP8, TNFRSF9, TNFSF14, TNFSF15, TNIK, TNIP3, TNNI1, TNS2, TOP1, TOR4A, TOX, TP53BP2, TPD52L1, TRABD2A, TRAF7, TREM1, TRIB1, TSPAN7, TSPYL2, TTC28, TTC39A, TTN, TUBA1C, TWIST2, TWNK, TXNL4B, TXNRD1, U2AF2, UPP1, USP13, USP53, UTP11, UTP4, VPS37A, VSIG10, WIF1, WWC3, XAB2, ZBTB49, ZC3H12A, ZDHHC3, ZHX2, ZNF385B, ZSCAN22
Column: NIHMS1624031-supplement-1624031_Supp_Tab4.xlsx-Cluster_14_SS2-Alveolar_Epithelial_Type_2
Caption: SCN7A and glutamate receptor GRIA1 suggest alveolar fibroblasts are excitable cells with glutamatergic input (**Supplementary Table 4**)

Genes (186): ABCA3, ACADL, ACSL4, AGPAT2, AHCYL2, AK1, AKAP13, ALPL, APOC1, AQP1, ATP11A, ATP6V0E1, ATP8A1, AZGP1, B3GNT8, BLVRB, BMP2, BRI3, C11orf96, C16orf89, C1orf21, C2, C3, C4BPA, CA2, CACNA2D2, CAT, CCDC141, CD36, CD44, CD74, CD81, CDK2AP2, CDKL2, CEBPA, CEBPD, CHI3L2, CHP1, CISH, CITED2, CKS2, CLDN18, COX14, CPB2, CPM, CREB3L1, CRTAC1, CSF3R, CTSH, CXCL17, CXCL2, CYB5A, DBI, DCXR, DHCR24, DLC1, DMBT1, DRAM1, DUOX1, DUSP6, EDNRB, ELAPOR2, EPHX1, ERG28, ETV1, ETV5, FABP5, FASN, FBP1, FGFR2, FGG, FGGY, FNIP2, FTL, GADD45B, GEM, GKN2, GOLT1A, GSTA4, H2BC12, HAS3, HHIP, HLA-DMA, HLA-DPA1, HLA-DPB1, HLA-DRA, HLA-DRB1, HLA-DRB5, HOPX, HYI, IFITM2, IGFBP4, KCNJ15, KCNJ8, KIF22, LAMP3, LGALSL, LGI3, LGMN, LMO3, LPCAT1, LPL, LRRC36, LRRK2, MALL, MBIP, MFSD2A, MID1IP1, MLPH, MRPL14, MSMO1, MSN, MTRR, MTUS1, MUC1, NAPSA, NECAB1, NECAB3, NINJ2, NNMT, NPC2, NRGN, NTN4, NUPR1, ODC1, P3H2, PARM1, PCBD1, PCDH9, PEBP4, PGC, PHPT1, PID1, PLA2G1B, PLA2G4F, PLCXD1, PLD3, PMM1, PPP2R5A, PRODH, PTPN13, PXMP4, QDPR, QSOX1, RASGRF1, RFTN1, RGS16, RNASE1, RND1, ROS1, S100A14, SAT2, SCD, SCTR, SECISBP2L, SELENBP1, SELENOM, SELENOP, SERPINA1, SFTA2, SFTPA1, SFTPA2, SFTPB, SFTPC, SFTPD, SLC22A31, SLC34A2, SLC46A2, SLC6A14, SMAGP, SNX25, SNX30, STEAP4, TCIM, TFPI, TMEM125, TMEM141, TMEM163, TMEM243, TMSB4X, TTN, TXNDC17, TXNIP, WIF1, ZDHHC3, ZNF385B
Column: NIHMS1624031-supplement-1624031_Supp_Tab4.xlsx-Cluster_15-Signaling_Alveolar_Epithelial_Type_2
Caption: SCN7A and glutamate receptor GRIA1 suggest alveolar fibroblasts are excitable cells with glutamatergic input (**Supplementary Table 4**)

Paper: PMC7704697 (part 7 of 30)
